Gene lists read by software from the paper's tables and supplementary files (Rummagene). Names were converted to human gene symbols, whatever the organism studied; row order is not kept.

Genes (13): CBX3, FCGBP, FOXD1, GAPDH, HOXB9, MFAP4, MRGBP, MTHFD2, MYL1, PGK1, SFRP1, SLC2A3, SQLE
Column: medicina-60-01173.nxml-Table_2-Genomic_Alteration

Paper: PMC11279237
